Paper: PMC10590445 (part 1 of 2)
Source: Rummagene, which extracts columns of genes from supplementary tables. Genes are given as human symbols even where the study used another organism, and not in the table's order.

Column: 41467_2023_42297_MOESM10_ESM.xlsx-hPSCsvsCardiac_SignDE_fig5h-Unnamed_0
Caption: Source Data
Genes (1084): AAK1 AASS ABAT ABCA1 ABCC5 ABCE1 ABHD2 ABLIM1 ABRACL ACLY ACOT13 ACTA2 ACTB ACTC1 ACTG1 ACTL6A ACTN2 ACVR1B ADAMTS1 ADAMTS19 ADCY2 ADGRV1 ADNP2 ADSS2 AEBP2 AGL AGO1 AIF1L AK4 AKAP9 AKIRIN1 ALDH18A1 ALG8 ALPK2 ALPK3 ALYREF ANK2 ANK3 ANKRD26 ANKRD36 ANLN ANP32E ANXA2 ANXA6 AP1M2 AP1S2 APEX1 ARF6 ARFGEF3 ARG2 ARHGAP11A ARID3B ARL6IP1 ARL6IP5 ARMCX3 ARRDC3 ASNS ASPH ASPM ATAD5 ATIC ATOSA ATP11C ATP1B1 ATP1B3 ATP2A2 ATXN1 AURKA AURKB AZIN1 B3GNT7 BAG4 BAMBI BAZ2B BCAT1 BCL2L12 BEND4 BEX1 BEX4 BLM BLOC1S2 BMP5 BMPR2 BNC2 BNIP3 BRCA2 BRIX1 BTF3L4 BTG1 BTG2 BUB1 BUB1B BUB3 C18orf54 C2orf69 C5orf24 CACNA1C CACNB2 CALM1 CALM2 CAMK2D CAMLG CAP1 CAP2 CAPZB CASD1 CAV2 CBFA2T2 CBX1 CBX2 CBX3 CBX6 CCDC141 CCN1 CCNA2 CCNB1 CCNB2 CCNG1 CCT2 CCT3 CCT4 CCT5 CCT6A CCT8 CD200 CD24 CD99 CDC123 CDC25A CDC42EP3 CDCA2 CDCA7 CDCA8 CDH1 CDH2 CDK1 CDK2AP1 CDK4 CDK6 CDKN1C CDS1 CEBPD CEBPZ CECR2 CELF2 CENPE CENPF CENPH CENPK CENPU CENPV CERS2 CFL1 CFL2 CFLAR CHEK2 CHGA CIP2A CITED2 CKAP5 CKB CKS1B CKS2 CLDN10 CLDN6 CLDN7 CLGN CLK1 CLNS1A CLSPN CLTA CMAS CMTM6 CMYA5 CNDP2 CNMD CNN2 CNTNAP2 COBLL1 COL18A1 COL1A1 COL2A1 COL3A1 COL4A1 COL4A2 COL4A5 COL4A6 COL5A2 CORIN COTL1 CPE CPEB4 CREM CRIP2 CRIPTO CRYAB CSE1L CSRNP3 CSTB CTBP2 CTH CTNNA3 CTSC CTSV CXCL5 CXXC4 CYRIB DAPK1 DBF4 DCAF13 DCAF6 DCBLD2 DCLK1 DCP2 DCUN1D5 DDIAS DDX21 DEK DENND5B DEPDC1 DEPDC1B DHX15 DHX33 DIAPH3 DIPK2A DKC1 DLC1 DLGAP5 DMD DNA2 DNAJA2 DNAJB6 DNAJB9 DNMT3B DPPA4 DPYSL2 DPYSL3 DSCC1 DSTN DTD1 DTL DTYMK DUSP6 DUT E2F7 EBPL ECT2 EDIL3 EDNRA EEIG2 EFNB3 EGR1 EIF1AX EIF2S3 EIF4A3 EIF4E EIF4H ELAVL2 ELF2 ELOVL5 ELOVL6 EMB EMILIN2 EMP2 ENAH ENO1 ENPP1 ENTREP1 EPB41L2 EPB41L3 EPCAM EPM2AIP1 ERBB4 ERH ESF1 ESRP1 ESRRG ESYT2 ETF1 ETV5 EXOSC3 F11R FAM107B FAM169A FAM171B FAM222B FAM8A1 FASN FAT3 FBL FBN2 FBXL16 FBXO5 FBXO9 FDFT1 FEN1 FGD4 FGF13 FGFR1 FHL2 FHOD3 FIGN FILIP1 FITM1 FKBP1B FKBP4 FLNC FLT1 FLVCR1 FNBP1L FOS FOXO1 FOXP1 FRMD4B FSCN1 FSIP2 FTL FUBP1 FZD1 FZD5 FZD7 G2E3 G3BP1 GAB1 GABARAPL2 GABRB3 GADL1 GAL GALNT3 GALNT7 GART GATA4 GATA6 GATM GFPT1 GFPT2 GGCT GGH GINS1 GINS2 GJA1 GJA3 GLDC GMNN GNAS GNB1 GNG4 GNG5 GNL3 GNPDA1 GNPNAT1 GNS GOLGA8A GOLGA8B GOLIM4 GPC4 GPC6 GPM6B GPR160 GPR176 GRPR GSKIP GTPBP4 GUCY1A1 GULP1 H2AX H2AZ1 H2BC12 H3-3B H4C3 HACD1 HACD3 HADHB HAND2 HAUS1 HAUS6 HDAC2 HEATR1 HELLS HERC1 HIPK2 HIPK3 HJURP HLA-A HLA-C HMBOX1 HMGA1 HMGA2 HMGB2 HMGB3 HMGCR HMGN5 HMMR HNRNPC HNRNPD HNRNPF HNRNPH1 HPRT1 HSD17B4 HSDL2 HSP90AA1 HSP90AB1 HSPA4 HSPA8 HSPA9 HSPB1 HSPB3 HSPB7 HSPD1 HSPE1 HTR7 HYCC1 ID2 ID4 IDH1 IFITM1 IGF2BP1 IGF2BP3 IGFBP2 IGFBP5 IGFBP7 IGSF8 IL17RD IL6ST ILF2 IMP3 IMPA2 INPP5F INTS6L IPO5 IPO7 IQGAP1 IQGAP2 IRF2BP2 IRS4 IRX3 IRX4 ITGA6 ITGAV ITSN2 IVNS1ABP JARID2 JPT1 JUN JUNB KAT7 KCNQ5 KCTD12 KIDINS220 KIF11 KIF13A KIF14 KIF15 KIF1A KIF20A KIF20B KIF21A KIF23 KIF2C KIF4A KIF5C KIFAP3 KLHL21 KLHL41 KMT5B KNSTRN KNTC1 KPNA2 KPNB1 KRAS KTN1 L1TD1 LAMA2 LAMA4 LAMB1 LAMC1 LARP7 LARS1 LASP1 LBH LCK LDB2 LDB3 LDHB LGR4 LHFPL2 LIFR LIMA1 LIN28A LIN28B LITAF LIX1 LMO4 LMO7 LNPK LRAT LRRC10 LRRC49 LRRC8A LSM4 LSM5 LSM6 LTBP1 LYAR LYPLA1 MACF1 MAD2L1 MAGEA4 MAGED1 MAGED2 MAGI2 MAL2 MAN2A1 MAP7 MAPK6 MARCKS MARCKSL1 MAT2B MATN2 MBNL1 MCC MCM10 MCM2 MCM3 MCM4 MCM6 MCM7 MCU MDH1 MDK MDN1 MED13L MEF2A MEF2C MEIS1 MEIS2 MELK MEX3C MEX3D MGST3 MIMS2 MIS18A MIS18BP1 MITF MKI67 MLLT3 MOB3B MOXD1 MPHOSPH6 MRPL3 MRPL42 MSH2 MSH6 MSMO1 MSN MSRB2 MSRB3 MT1X MTA3 MTF2 MTHFD2 MTUS1 MTUS2 MYBPC3 MYC MYCN MYH6 MYH7 MYH7B MYL3 MYL4 MYL6 MYL7 MYLK3 MYO10 MYOF MYOM1 MYOZ2 MZT1 NAA15 NAA50 NAMPT NANOG NASP NCAM1 NCAPD2 NCAPG NCAPG2 NCAPH NDC1 NDC80 NDN NEBL NEK7 NELL2 NET1 NEXN NFE2L3 NFIA NFIC NFYB NHS NID2 NIPSNAP1 NKX2-5 NLGN4X NLN NLRP2 NMU NNT NOLC1 NONO NOP58 NPM1 NPNT NPY1R NR4A1 NR6A1 NREP NRP1 NRP2 NUCKS1 NUCLEOLIN NUDCD1 NUDT15 NUDT4 NUF2 NUFIP1 NUFIP2 NUP107 NUP153 NUP160 NUP205 NUP50 NUP54 NUS1 NUSAP1 OAT OCLN OIP5 ORC1 ORC6 OSBPL10 OSBPL1A PABPC1 PAICS PAK1 PAM PAPSS1 PAPSS2 PARP1 PAWR PCBP1 PCDH20 PCDH7 PCLAF PCNA PDGFD PDK3 PDLIM1 PDLIM5 PDPN PEAK1 PEBP1 PEG10 PELI1 PFDN4 PFKM PFN1 PGD PGK1 PGM2L1 PGRMC1 PHC1 PHF20L1 PHF21A PHF21B PHGDH PHLDA1 PHLPP1 PIM2 PIMREG PKIA PKIB PKM PKP2 PLCB4 PLCXD3 PLK4 PMAIP1 PNRC1 PODXL POLQ POLR3G POLR3K PON2 POPDC1 POU2F1 POU3F1 PPA1 PPIA PPIC PPM1H PPM1K PPP1R12B PPP1R1A PPP1R3B PPP1R3C PPP1R9A PPP2R3A PPP3CA PRDX1 PREX2 PRIM1 PRKAR2B PRKCI PRKDC PRKX PRNP PROS1 PROX1 PRPF40A PRPS1 PRR11 PRXL2A PSAT1 PSD3 PSIP1 PSMA2 PSMA3 PSMA4 PSMA5 PSMB2 PSMD11 PSMD12 PSRC1 PTBP1 PTBP3 PTEN PTGES3 PTMA PTP4A1 PTPRD PTPRF PTPRK PTPRZ1 PTTG1 PURA PUS7 PWWP3B QKI QSER1 RAB11A RAB3B RAB8B RABGAP1L RACGAP1 RAD21 RAD51AP1 RAI14 RALA RAN RANBP1 RAP1GAP2 RASL11B RBFOX2 RBM24 RBM3 RBM47 RBM5 RBMS1 RBMS3 RCC2 RCN2 RDH11 REEP1 RESF1 REV3L RFC4 RFLNB RFWD3 RHOBTB3 RIF1 RIN2 RIOK3 RMI1 RMI2 RNASEH2A RND3 RNF115 RNF138 RNF168 RNF217 RNPC3 RPA3 RPF2 RPL13A RPLP0 RPRD1A RPS23 RPS27A RPS6 RPSA RRAS2 RRM2 RRM2B RRP1B RSL1D1 RSL24D1 RTKN2 RTL8B RTL8C RUNX1T1 RUVBL1 RYR2 S100A10 S100A11 SACK1D SALL2 SALL4 SAMTOR SBK1 SCD SCG3 SCG5 SCGB3A2 SEC11A SEC24D SEC61B SEC61G SEMA5A SEMA6A SEMA6D SEPHS1 SERBP1 SERINC1 SERP1 SERPINE2 SERPINI1 SET SF3B3 SFRP2 SGO2 SH3BGR SH3BGRL SH3BGRL3 SHANK2 SHISA2 SHMT2 SHROOM3 SINHCAF SIPA1L2 SIRT1 SKA3 SKIL SLC16A1 SLC1A4 SLC25A12 SLC25A4 SLC2A1 SLC2A3 SLC39A1 SLC39A10 SLC3A2 SLC4A7 SLC7A1 SLC7A3 SLC7A8 SLC8A1 SLF2 SLIT2 SLIT3 SMARCA1 SMARCC1 SMC4 SMIM24 SMPX SMYD1 SNRPA1 SNRPB SNRPD1 SNRPD2 SNRPD3 SNRPE SNRPF SNTA1 SNX5 SOCS3 SORBS2 SORL1 SOX13 SOX4 SPAG5 SPATS2L SPHKAP SPINDOC SPINT2 SPP1 SPRED1 SPRY1 SPRY4 SPTSSA SQLE SRI SRM SRP14 SRP9 SRPK1 SRSF1 SRSF2 SRSF3 SRSF7 SSB SSBP2 SSR3 ST3GAL1 ST6GAL1 STARD4 STIL STK24 STK26 SUDS3 SUMO2 SUPT16H SV2A SVIL SYNCRIP SYNE2 SYT1 SYT6 TAB2 TACC2 TACC3 TALDO1 TANC1 TARS1 TBX5 TC2N TCF7L1 TCP1 TEAD1 TECRL TERF1 TET1 TET2 TFRC TGFB2 TGIF1 TIMELESS TIPARP TJP2 TLE1 TMA16 TMBIM6 TMEM132B TMEM178B TMEM65 TMEM97 TMOD1 TMOD3 TMPO TMSB15A TMSB4X TMX1 TMX4 TNFRSF19 TNNC1 TNNI1 TNNT2 TNRC18 TOP2A TP53 TPM1 TPM3 TPM4 TPX2 TRA2B TRDN TRIAP1 TRIM28 TRIM55 TRIM59 TRIM71 TRIP13 TRMT112 TSC22D1 TSHZ2 TSHZ3 TTC3 TTC9 TTF2 TTK TTN TUBA1B TUBA1C TUBB TUBB2A TUBB2B TUBB3 TUSC3 TXLNG TXN TXNDC17 TXNIP UACA UBA2 UBE2C UBE2I UBE2K UBE2N UBE2T UBE2V2 UBR3 UBR4 UCHL1 UCP2 UGT8 UNC13A UNC45B UNG UQCR11 UQCRH USP10 USP44 UST UTP18 VAMP2 VASH2 VCAM1 VCAN VEGFA VIM VKORC1 VMA21 VRK1 VRTN VSIG10 VSNL1 WDFY1 WDHD1 WDR36 WDR43 WNT5A WWTR1 XIRP1 XPO1 XPO4 XPOT XRCC5 XRCC6 YAP1 YBX1 YES1 YWHAE YWHAH ZBTB20 ZC2HC1A ZC3H15 ZCCHC24 ZCCHC3 ZFP36 ZFP36L1 ZFP42 ZFX ZFYVE16 ZGRF1 ZIC2 ZIC3 ZIC5 ZMYND11 ZNF146 ZNF281 ZNF331 ZNF436 ZNF525 ZNF704 ZNF730 ZNF738 ZNF770 ZNF83 ZNF90 ZNF92 ZSCAN10 ZWINT

Column: 41467_2023_42297_MOESM10_ESM.xlsx-hPSCsvsMicrocapsEB_SignDE_fig5h-Unnamed_0
Caption: Source Data
Genes (76): AASS ABHD2 ACLY AP1S2 APP ARLN ATP1B2 AUTS2 BCLAF1 BEX1 BNIP3 CACYBP CALR CDK2AP1 COL6A1 CYP51A1 DHCR24 DHX9 DNMT3B DUSP6 EBNA1BP2 EDEM1 EGR1 EIF5 ELAVL2 ESYT2 FAM162A FDFT1 FSTL1 FZD7 GPI GSTA4 H2AZ1 HMGCR HMGCS1 HNRNPM HNRNPU HSP90AA1 HSPA5 HSPA8 HSPH1 IDH1 IGFBP2 LDHA LEFTY1 LITAF LRAT MSMO1 MT1X ODC1 P4HA1 PEAK1 PGK1 PGM1 PGRMC1 PHC1 PHLDA1 PKM PSAT1 PSME3 RPL22L1 RRM2 S100A10 SAT1 SCD SH3BGRL3 SHISA2 SLC2A1 SLC2A3 SLC4A7 SPRY4 TXNIP U2AF2 WSB1 ZIC2 ZMPSTE24

Column: 41467_2023_42297_MOESM10_ESM.xlsx-ContrCardvsCardMicrocap_fig5h-Unnamed_0
Caption: Source Data
Genes (62): ALDOA ARLN ARPP21 BNIP3L BTG2 CCN1 CCND2 CEBPD CITED2 CTSV CYB5A DUSP1 DUSP5 DUSP6 EGR1 EGR2 EGR3 ENO1 ETV1 FOS FOXK1 FREM2 GADD45B HAND1 HMGA2 ID1 ID3 IER2 IRF2BP2 JUN JUNB KIFAP3 KLF6 KLHL21 LAMA4 LDHA MCL1 MOXD1 MRPS21 MYH7 NES NPNT NR4A1 NR4A2 P4HA1 PEG10 PFKP PGK1 PKDCC PKM PLXNA4 PPFIA2 PTPRK SERPINI1 SLC2A3 SLIT2 SMPX SOCS3 TBX5 TXNIP USP18 ZFP36

Column: 41467_2023_42297_MOESM10_ESM.xlsx-GenesPerHeatmapCluster_Fig5h-gene
Caption: Source Data
Genes (1145): AAK1 AASS ABAT ABCA1 ABCC5 ABCE1 ABHD2 ABLIM1 ABRACL ACLY ACOT13 ACTA2 ACTB ACTC1 ACTG1 ACTL6A ACTN2 ACVR1B ADAMTS1 ADAMTS19 ADCY2 ADGRV1 ADNP2 ADSS2 AEBP2 AGL AGO1 AIF1L AK4 AKAP9 AKIRIN1 ALDH18A1 ALDOA ALG8 ALPK2 ALPK3 ALYREF ANK2 ANK3 ANKRD26 ANKRD36 ANLN ANP32E ANXA2 ANXA6 AP1M2 AP1S2 APEX1 APP ARF6 ARFGEF3 ARG2 ARHGAP11A ARID3B ARL6IP1 ARL6IP5 ARLN ARMCX3 ARPP21 ARRDC3 ASNS ASPH ASPM ATAD5 ATIC ATOSA ATP11C ATP1B1 ATP1B2 ATP1B3 ATP2A2 ATXN1 AURKA AURKB AUTS2 AZIN1 B3GNT7 BAG4 BAMBI BAZ2B BCAT1 BCL2L12 BCLAF1 BEND4 BEX1 BEX4 BLM BLOC1S2 BMP5 BMPR2 BNC2 BNIP3 BNIP3L BRCA2 BRIX1 BTF3L4 BTG1 BTG2 BUB1 BUB1B BUB3 C18orf54 C2orf69 C5orf24 CACNA1C CACNB2 CACYBP CALM1 CALM2 CALR CAMK2D CAMLG CAP1 CAP2 CAPZB CASD1 CAV2 CBFA2T2 CBX1 CBX2 CBX3 CBX6 CCDC141 CCN1 CCNA2 CCNB1 CCNB2 CCND2 CCNG1 CCT2 CCT3 CCT4 CCT5 CCT6A CCT8 CD200 CD24 CD99 CDC123 CDC25A CDC42EP3 CDCA2 CDCA7 CDCA8 CDH1 CDH2 CDK1 CDK2AP1 CDK4 CDK6 CDKN1C CDS1 CEBPD CEBPZ CECR2 CELF2 CENPE CENPF CENPH CENPK CENPU CENPV CERS2 CFL1 CFL2 CFLAR CHEK2 CHGA CIP2A CITED2 CKAP5 CKB CKS1B CKS2 CLDN10 CLDN6 CLDN7 CLGN CLK1 CLNS1A CLSPN CLTA CMAS CMTM6 CMYA5 CNDP2 CNMD CNN2 CNTNAP2 COBLL1 COL18A1 COL1A1 COL2A1 COL3A1 COL4A1 COL4A2 COL4A5 COL4A6 COL5A2 COL6A1 CORIN COTL1 CPE CPEB4 CREM CRIP2 CRIPTO CRYAB CSE1L CSRNP3 CSTB CTBP2 CTH CTNNA3 CTSC CTSV CXCL5 CXXC4 CYB5A CYP51A1 CYRIB DAPK1 DBF4 DCAF13 DCAF6 DCBLD2 DCLK1 DCP2 DCUN1D5 DDIAS DDX21 DEK DENND5B DEPDC1 DEPDC1B DHCR24 DHX15 DHX33 DHX9 DIAPH3 DIPK2A DKC1 DLC1 DLGAP5 DMD DNA2 DNAJA2 DNAJB6 DNAJB9 DNMT3B DPPA4 DPYSL2 DPYSL3 DSCC1 DSTN DTD1 DTL DTYMK DUSP1 DUSP5 DUSP6 DUT E2F7 EBNA1BP2 EBPL ECT2 EDEM1 EDIL3 EDNRA EEIG2 EFNB3 EGR1 EGR2 EGR3 EIF1AX EIF2S3 EIF4A3 EIF4E EIF4H EIF5 ELAVL2 ELF2 ELOVL5 ELOVL6 EMB EMILIN2 EMP2 ENAH ENO1 ENPP1 ENTREP1 EPB41L2 EPB41L3 EPCAM EPM2AIP1 ERBB4 ERH ESF1 ESRP1 ESRRG ESYT2 ETF1 ETV1 ETV5 EXOSC3 F11R FAM107B FAM162A FAM169A FAM171B FAM222B FAM8A1 FASN FAT3 FBL FBN2 FBXL16 FBXO5 FBXO9 FDFT1 FEN1 FGD4 FGF13 FGFR1 FHL2 FHOD3 FIGN FILIP1 FITM1 FKBP1B FKBP4 FLNC FLT1 FLVCR1 FNBP1L FOS FOXK1 FOXO1 FOXP1 FREM2 FRMD4B FSCN1 FSIP2 FSTL1 FTL FUBP1 FZD1 FZD5 FZD7 G2E3 G3BP1 GAB1 GABARAPL2 GABRB3 GADD45B GADL1 GAL GALNT3 GALNT7 GART GATA4 GATA6 GATM GFPT1 GFPT2 GGCT GGH GINS1 GINS2 GJA1 GJA3 GLDC GMNN GNAS GNB1 GNG4 GNG5 GNL3 GNPDA1 GNPNAT1 GNS GOLGA8A GOLGA8B GOLIM4 GPC4 GPC6 GPI GPM6B GPR160 GPR176 GRPR GSKIP GSTA4 GTPBP4 GUCY1A1 GULP1 H2AX H2AZ1 H2BC12 H3-3B H4C3 HACD1 HACD3 HADHB HAND1 HAND2 HAUS1 HAUS6 HDAC2 HEATR1 HELLS HERC1 HIPK2 HIPK3 HJURP HLA-A HLA-C HMBOX1 HMGA1 HMGA2 HMGB2 HMGB3 HMGCR HMGCS1 HMGN5 HMMR HNRNPC HNRNPD HNRNPF HNRNPH1 HNRNPM HNRNPU HPRT1 HSD17B4 HSDL2 HSP90AA1 HSP90AB1 HSPA4 HSPA5 HSPA8 HSPA9 HSPB1 HSPB3 HSPB7 HSPD1 HSPE1 HSPH1 HTR7 HYCC1 ID1 ID2 ID3 ID4 IDH1 IER2 IFITM1 IGF2BP1 IGF2BP3 IGFBP2 IGFBP5 IGFBP7 IGSF8 IL17RD IL6ST ILF2 IMP3 IMPA2 INPP5F INTS6L IPO5 IPO7 IQGAP1 IQGAP2 IRF2BP2 IRS4 IRX3 IRX4 ITGA6 ITGAV ITSN2 IVNS1ABP JARID2 JPT1 JUN JUNB KAT7 KCNQ5 KCTD12 KIDINS220 KIF11 KIF13A KIF14 KIF15 KIF1A KIF20A KIF20B KIF21A KIF23 KIF2C KIF4A KIF5C KIFAP3 KLF6 KLHL21 KLHL41 KMT5B KNSTRN KNTC1 KPNA2 KPNB1 KRAS KTN1 L1TD1 LAMA2 LAMA4 LAMB1 LAMC1 LARP7 LARS1 LASP1 LBH LCK LDB2 LDB3 LDHA LDHB LEFTY1 LGR4 LHFPL2 LIFR LIMA1 LIN28A LIN28B LITAF LIX1 LMO4 LMO7 LNPK LRAT LRRC10 LRRC49 LRRC8A LSM4 LSM5 LSM6 LTBP1 LYAR LYPLA1 MACF1 MAD2L1 MAGEA4 MAGED1 MAGED2 MAGI2 MAL2 MAN2A1 MAP7 MAPK6 MARCKS MARCKSL1 MAT2B MATN2 MBNL1 MCC MCL1 MCM10 MCM2 MCM3 MCM4 MCM6 MCM7 MCU MDH1 MDK MDN1 MED13L MEF2A MEF2C MEIS1 MEIS2 MELK MEX3C MEX3D MGST3 MIMS2 MIS18A MIS18BP1 MITF MKI67 MLLT3 MOB3B MOXD1 MPHOSPH6 MRPL3 MRPL42 MRPS21 MSH2 MSH6 MSMO1 MSN MSRB2 MSRB3 MT1X MTA3 MTF2 MTHFD2 MTUS1 MTUS2 MYBPC3 MYC MYCN MYH6 MYH7 MYH7B MYL3 MYL4 MYL6 MYL7 MYLK3 MYO10 MYOF MYOM1 MYOZ2 MZT1 NAA15 NAA50 NAMPT NANOG NASP NCAM1 NCAPD2 NCAPG NCAPG2 NCAPH NDC1 NDC80 NDN NEBL NEK7 NELL2 NES NET1 NEXN NFE2L3 NFIA NFIC NFYB NHS NID2 NIPSNAP1 NKX2-5 NLGN4X NLN NLRP2 NMU NNT NOLC1 NONO NOP58 NPM1 NPNT NPY1R NR4A1 NR4A2 NR6A1 NREP NRP1 NRP2 NUCKS1 NUCLEOLIN NUDCD1 NUDT15 NUDT4 NUF2 NUFIP1 NUFIP2 NUP107 NUP153 NUP160 NUP205 NUP50 NUP54 NUS1 NUSAP1 OAT OCLN ODC1 OIP5 ORC1 ORC6 OSBPL10 OSBPL1A P4HA1 PABPC1 PAICS PAK1 PAM PAPSS1 PAPSS2 PARP1 PAWR PCBP1 PCDH20 PCDH7 PCLAF PCNA PDGFD PDK3 PDLIM1 PDLIM5 PDPN PEAK1 PEBP1 PEG10 PELI1 PFDN4 PFKM PFKP PFN1 PGD PGK1 PGM1 PGM2L1 PGRMC1 PHC1 PHF20L1 PHF21A PHF21B PHGDH PHLDA1 PHLPP1 PIM2 PIMREG PKDCC PKIA PKIB PKM PKP2 PLCB4 PLCXD3 PLK4 PLXNA4 PMAIP1 PNRC1 PODXL POLQ POLR3G POLR3K PON2 POPDC1 POU2F1 POU3F1 PPA1 PPFIA2 PPIA PPIC PPM1H PPM1K PPP1R12B PPP1R1A PPP1R3B PPP1R3C PPP1R9A PPP2R3A PPP3CA PRDX1 PREX2 PRIM1 PRKAR2B PRKCI PRKDC PRKX PRNP PROS1 PROX1 PRPF40A PRPS1 PRR11 PRXL2A PSAT1 PSD3 PSIP1 PSMA2 PSMA3 PSMA4 PSMA5 PSMB2 PSMD11 PSMD12 PSME3 PSRC1 PTBP1 PTBP3 PTEN PTGES3 PTMA PTP4A1 PTPRD PTPRF PTPRK PTPRZ1 PTTG1 PURA PUS7 PWWP3B QKI QSER1 RAB11A RAB3B RAB8B RABGAP1L RACGAP1 RAD21 RAD51AP1 RAI14 RALA RAN RANBP1 RAP1GAP2 RASL11B RBFOX2 RBM24 RBM3 RBM47 RBM5 RBMS1 RBMS3 RCC2 RCN2 RDH11 REEP1 RESF1 REV3L RFC4 RFLNB RFWD3 RHOBTB3 RIF1 RIN2 RIOK3 RMI1 RMI2 RNASEH2A RND3 RNF115 RNF138 RNF168 RNF217 RNPC3 RPA3 RPF2 RPL13A RPL22L1 RPLP0 RPRD1A RPS23 RPS27A RPS6 RPSA RRAS2 RRM2 RRM2B RRP1B RSL1D1 RSL24D1 RTKN2 RTL8B RTL8C RUNX1T1 RUVBL1 RYR2 S100A10 S100A11 SACK1D SALL2 SALL4 SAMTOR SAT1 SBK1 SCD SCG3 SCG5 SCGB3A2 SEC11A SEC24D SEC61B SEC61G SEMA5A SEMA6A SEMA6D SEPHS1 SERBP1 SERINC1 SERP1 SERPINE2 SERPINI1 SET SF3B3 SFRP2 SGO2 SH3BGR SH3BGRL SH3BGRL3 SHANK2 SHISA2 SHMT2 SHROOM3 SINHCAF SIPA1L2 SIRT1 SKA3 SKIL SLC16A1 SLC1A4 SLC25A12 SLC25A4 SLC2A1 SLC2A3 SLC39A1 SLC39A10 SLC3A2 SLC4A7 SLC7A1 SLC7A3 SLC7A8 SLC8A1 SLF2 SLIT2 SLIT3 SMARCA1 SMARCC1 SMC4 SMIM24 SMPX SMYD1 SNRPA1 SNRPB SNRPD1 SNRPD2 SNRPD3 SNRPE SNRPF SNTA1 SNX5 SOCS3 SORBS2 SORL1 SOX13 SOX4 SPAG5 SPATS2L SPHKAP SPINDOC SPINT2 SPP1 SPRED1 SPRY1 SPRY4 SPTSSA SQLE SRI SRM SRP14 SRP9 SRPK1 SRSF1 SRSF2 SRSF3 SRSF7 SSB SSBP2 SSR3 ST3GAL1 ST6GAL1 STARD4 STIL STK24 STK26 SUDS3 SUMO2 SUPT16H SV2A SVIL SYNCRIP SYNE2 SYT1 SYT6 TAB2 TACC2 TACC3 TALDO1 TANC1 TARS1 TBX5 TC2N TCF7L1 TCP1 TEAD1 TECRL TERF1 TET1 TET2 TFRC TGFB2 TGIF1 TIMELESS TIPARP TJP2 TLE1 TMA16 TMBIM6 TMEM132B TMEM178B TMEM65 TMEM97 TMOD1 TMOD3 TMPO TMSB15A TMSB4X TMX1 TMX4 TNFRSF19 TNNC1 TNNI1 TNNT2 TNRC18 TOP2A TP53 TPM1 TPM3 TPM4 TPX2 TRA2B TRDN TRIAP1 TRIM28 TRIM55 TRIM59 TRIM71 TRIP13 TRMT112 TSC22D1 TSHZ2 TSHZ3 TTC3 TTC9 TTF2 TTK TTN TUBA1B TUBA1C TUBB TUBB2A TUBB2B TUBB3 TUSC3 TXLNG TXN TXNDC17 TXNIP U2AF2 UACA UBA2 UBE2C UBE2I UBE2K UBE2N UBE2T UBE2V2 UBR3 UBR4 UCHL1 UCP2 UGT8 UNC13A UNC45B UNG UQCR11 UQCRH USP10 USP18 USP44 UST UTP18 VAMP2 VASH2 VCAM1 VCAN VEGFA VIM VKORC1 VMA21 VRK1 VRTN VSIG10 VSNL1 WDFY1 WDHD1 WDR36 WDR43 WNT5A WSB1 WWTR1 XIRP1 XPO1 XPO4 XPOT XRCC5 XRCC6 YAP1 YBX1 YES1 YWHAE YWHAH ZBTB20 ZC2HC1A ZC3H15 ZCCHC24 ZCCHC3 ZFP36 ZFP36L1 ZFP42 ZFX ZFYVE16 ZGRF1 ZIC2 ZIC3 ZIC5 ZMPSTE24 ZMYND11 ZNF146 ZNF281 ZNF331 ZNF436 ZNF525 ZNF704 ZNF730 ZNF738 ZNF770 ZNF83 ZNF90 ZNF92 ZSCAN10 ZWINT

Column: 41467_2023_42297_MOESM10_ESM.xlsx-AllDEGenes_PerCluster_FigS12ac-Unnamed_0
Caption: Source Data
Genes (1882): AARS1 AASS ABCB1 ABCC1 ABCE1 ABCF1 ABHD16A ABHD17C ABHD2 ABHD4 ABLIM1 ABRACL ACACA ACAT2 ACLY ACOT7 ACP1 ACSL3 ACSL4 ACTA2 ACTB ACTC1 ACTG1 ACTL6A ACTN2 ACTR3 ADAMTS1 ADAMTS19 ADAMTS6 ADCY2 ADD2 ADGRV1 ADIPOR1 ADNP2 ADPGK ADSL ADSS2 AEBP2 AEN AFDN AGL AGO1 AGPAT5 AGPS AHSA1 AIF1L AK4 AK6 AKAP1 AKAP12 AKIRIN1 AKIRIN2 ALDH18A1 ALDH1B1 ALDH7A1 ALG8 ALMS1 ALPK2 ALPK3 ALYREF AMD1 ANAPC1 ANK2 ANK3 ANKRD10 ANKRD27 ANKRD36 ANLN ANOS1 ANP32E ANXA6 AP1S2 APEX1 API5 APOBEC2 APOO APP AQR ARF6 ARFGEF3 ARHGAP11A ARHGEF10 ARID3B ARIH2 ARL6IP1 ARL6IP5 ARL6IP6 ARMCX2 ARMCX3 ARMCX6 ARMH4 ARPC5 ARPC5L ARPP19 ARPP21 ASCC3 ASF1B ASH2L ASNS ASPM ATAD5 ATIC ATL2 ATP11A ATP11C ATP1B1 ATP1B2 ATP1B3 ATP2A2 ATP5F1B ATP5PF ATP6V0A2 ATP6V1B2 ATP6V1G1 ATP8B2 ATXN1 AURKA AURKB AUTS2 AZIN1 B2M B3GNT2 B3GNT7 B4GALT5 BAG4 BAMBI BAZ1B BCAT1 BCCIP BCHE BCL11B BCL2L12 BCLAF1 BEND3 BEND4 BEX1 BEX2 BEX3 BEX5 BFAR BHLHE41 BICD1 BLOC1S2 BMP2 BMP5 BMPR2 BMS1 BNIP3 BOLA3 BOP1 BRCA1 BRCA2 BRIP1 BRIX1 BTF3 BTG1 BTG2 BTG3 BUB1 BUB3 BZW1 C11orf58 C14orf119 C18orf54 C1GALT1 C1QBP C1orf174 C2orf69 C4orf46 C5orf24 CAAP1 CACNA1C CACNB2 CACYBP CALB1 CALM1 CALM2 CALR CAMK2D CAMLG CAP1 CAP2 CAPRIN1 CAPRIN2 CAPZB CARNMT1 CASP3 CASP8AP2 CAV2 CBX1 CBX2 CBX3 CBX4 CBX5 CCDC137 CCDC141 CCDC186 CCDC47 CCDC6 CCDC88C CCN1 CCN2 CCNA2 CCNB1 CCNB2 CCNC CCND1 CCND2 CCNE1 CCNG1 CCNYL1 CCT2 CCT3 CCT4 CCT5 CCT6A CCT8 CD200 CD24 CD244 CD2AP CDC123 CDC25A CDC25C CDC27 CDC42EP3 CDC45 CDC5L CDC7 CDCA2 CDCA3 CDCA7 CDCA7L CDCA8 CDH1 CDH11 CDH12 CDH13 CDH2 CDK1 CDK2 CDK2AP1 CDK2AP2 CDK4 CDKN1C CDKN3 CDYL CEBPB CEBPD CEBPG CEBPZ CECR2 CELF2 CEMIP2 CENPA CENPC CENPE CENPF CENPH CENPK CENPU CENPV CEP152 CEP170B CEP55 CEP70 CEP95 CERS2 CFAP298 CFL1 CFLAR CHCHD1 CHCHD3 CHD1L CHEK1 CHORDC1 CIAO2A CIP2A CIT CITED2 CKAP2 CKAP5 CKB CKS1B CKS2 CLCF1 CLDN10 CLDN6 CLDN7 CLDND1 CLGN CLIC4 CLK1 CLNS1A CLP1 CLPTM1L CLSPN CLTA CLU CMAS CMIP CMTM6 CMYA5 CNBP CNDP2 CNIH4 CNMD CNN3 CNOT12 CNOT7 CNOT9 CNTN5 CNTNAP2 COA1 COA4 COA5 COA6 COL18A1 COL1A1 COL2A1 COL3A1 COL4A5 COL4A6 COMMD10 COMMD4 COPS3 CORIN COTL1 CPE CPEB2 CPEB4 CPNE5 CPSF2 CRABP2 CRACD CREM CRIP2 CRIPTO CRISPLD1 CRYAB CSDE1 CSE1L CSNK1E CSRNP3 CSTF3 CTBP2 CTCF CTH CTNNA3 CTNNAL1 CTPS1 CTSC CTSV CXXC4 CYB5B CYCS CYFIP1 CYP2E1 CYP51A1 CYRIB CYTL1 DAPK1 DARS1 DAZAP1 DBF4 DBI DCAF13 DCLK1 DCP2 DCPH1 DCTPP1 DCUN1D5 DCX DDIAS DDX1 DDX11 DDX18 DDX21 DDX23 DDX24 DDX46 DDX52 DDX55 DEK DENND1B DENND5B DEPDC1 DEPDC1B DHCR24 DHCR7 DHTKD1 DHX15 DHX29 DHX33 DHX9 DIAPH3 DIDO1 DIMT1 DKC1 DLC1 DLGAP5 DMD DNA2 DNAJA1 DNAJA2 DNAJB6 DNAJC2 DNAJC6 DNM1L DNMT1 DNMT3B DNTTIP2 DOCK1 DOCK11 DPH2 DPM1 DPM2 DPPA4 DPYSL2 DPYSL3 DSC2 DSCC1 DSG2 DSN1 DSP DSTN DTD1 DTYMK DUSP1 DUSP11 DUSP12 DUSP5 DUSP6 DUT DYNC2I1 DYNLL1 E2F5 E2F7 E2F8 EBNA1BP2 EBPL ECHDC1 ECHDC2 ECT2 EDEM1 EDIL3 EDNRA EEF1A1 EEF2 EEIG2 EFNB3 EGR1 EGR3 EIF1AX EIF2AK2 EIF2AK4 EIF2S1 EIF2S2 EIF3B EIF3E EIF3M EIF4A2 EIF4A3 EIF4B EIF4E EIF4G1 EIF4G2 EIF4H EIF5 EIF5AL1 ELAVL1 ELAVL2 ELOC ELOVL5 ELOVL6 EMB EMD EMG1 EMILIN2 EML4 EMP2 ENAH ENO1 ENO2 ENOPH1 ENPP1 ENSA ENTPD6 ENTREP1 ENY2 EPB41L2 EPB41L3 EPCAM EPHA4 EPHX3 ERAL1 ERBB4 ERG28 ERH ESCO1 ESRP1 ESRRG ESYT2 ETF1 ETS1 ETV5 EXO1 EXOSC1 EXOSC3 EXOSC8 EXOSC9 EYA3 EZH2 F11R FABP3 FADS1 FADS2 FAF1 FAM107B FAM111B FAM124A FAM162A FAM169A FAM171B FAM222B FARSA FARSB FASN FASTKD1 FASTKD2 FAT3 FBL FBLIM1 FBN2 FBXO28 FBXO32 FBXO5 FCF1 FDFT1 FEN1 FGFBP3 FGFR1 FHDC1 FHIP1A FIGN FILIP1 FITM1 FKBP4 FLNB FLNC FLT1 FLVCR1 FMNL2 FNBP1L FOS FOXK1 FOXO1 FOXP1 FREM2 FRMD4B FSCN1 FSIP2 FSTL5 FTL FUBP1 FZD1 FZD5 FZD7 G2E3 G3BP1 GAB1 GABRB3 GADD45B GAL GALNT3 GALNT7 GAP43 GAR1 GARS1 GART GATA4 GATA6 GATAD2A GATM GCNT2 GDAP1 GEMIN5 GFPT1 GFPT2 GGCT GGH GIGYF1 GINS1 GINS2 GJA1 GJA3 GJC1 GJC2 GJD3 GLB1L3 GLDC GLRX3 GLRX5 GLTP GLUL GMFB GMNN GMPS GNA12 GNAI3 GNAS GNG4 GNL3 GNL3L GNPDA1 GNPNAT1 GOLGA8A GOT2 GPATCH4 GPC3 GPC4 GPC6 GPM6B GPR160 GPR176 GPT2 GRB10 GRID2 GRM4 GRPEL1 GRPEL2 GRPR GSE1 GSKIP GSPT1 GTF2A1 GTF2E2 GTF2F2 GTF3C2 GTPBP3 GTPBP4 GTSE1 GUCY1A1 GULP1 H2AX H2AZ1 H4C3 HACD3 HACL1 HAND1 HAND2 HAT1 HAUS1 HAUS2 HAUS6 HCFC1 HCN4 HDAC2 HDGF HEATR1 HELLS HERC1 HERC2 HESX1 HIC1 HIKESHI HIPK3 HJURP HK1 HK2 HLA-A HLA-C HMGA1 HMGA2 HMGB1 HMGB2 HMGB3 HMGCR HMGCS1 HMMR HNRNPC HNRNPD HNRNPF HNRNPH1 HNRNPH3 HNRNPK HNRNPL HNRNPM HNRNPR HNRNPU HPRT1 HSD17B11 HSD17B12 HSD17B4 HSP90AA1 HSP90AB1 HSP90B1 HSPA14 HSPA2 HSPA4 HSPA5 HSPA8 HSPA9 HSPB1 HSPB3 HSPB7 HSPD1 HSPE1 HSPH1 HTR7 HYCC1 HYOU1 IARS1 ICAM4 ICE1 ID4 IDH1 IER2 IFITM1 IFRD1 IFT25 IGF2BP1 IGFBP2 IGFBP5 IGFBP7 IGSF1 IGSF9B IL17RD IL6ST ILF2 ILF3 IMP3 IMPDH2 INA INPP5F INSIG1 INTS13 IPO5 IPO7 IQGAP1 IQGAP2 IRF2BP2 IRX3 IRX4 ISOC1 ITGA6 ITGB5 ITM2A ITPR2 IVNS1ABP JADE1 JARID2 JPT1 JTB JUN JUNB KANSL2 KARS1 KAT7 KCMF1 KCND2 KCNJ2 KCNQ5 KCTD12 KDM1A KDR KHDC4 KHDRBS1 KIDINS220 KIF11 KIF14 KIF15 KIF18A KIF18B KIF1A KIF1B KIF20A KIF20B KIF21B KIF23 KIF26B KIF2C KIF3C KIF4A KIF5C KIFAP3 KLF6 KLHL12 KLHL21 KLHL41 KNL1 KNSTRN KPNA2 KPNA4 KPNB1 KRAS KTN1 L1TD1 LAMA2 LAMA4 LAMB1 LAMP1 LARP7 LARS1 LARS2 LASP1 LBH LBR LCK LDB3 LDHA LDHB LDLR LEFTY1 LEMD3 LEO1 LGALS1 LGALS3 LIMA1 LIN28A LIN28B LIN7C LIPA LITAF LIX1 LLPH LMAN1 LMNB2 LMO4 LMO7 LNPK LONRF1 LPAR4 LPCAT4 LRAT LRP8 LRR1 LRRC10 LRRC59 LRRC8A LRRC8D LSG1 LSM14B LSM3 LSM4 LSM5 LSM6 LSR LTBP1 LTV1 LYAR LYPLA2 MAD2L1 MAD2L1BP MAGEA4 MAGED1 MAGED2 MAGEE1 MAL2 MAN2A1 MAP3K4 MAP7 MAPK6 MARCKSL1 MARS1 MARS2 MASTL MAT2B MATN2 MB MBIP MBTD1 MCC MCM10 MCM2 MCM3 MCM4 MCM6 MCM7 MCUB MDC1 MDK MDM2 MDN1 MED1 MEF2A MEF2C MEGF10 MEIS2 MELK MESD MEST METTL13 MEX3C MEX3D MGST3 MID1 MIOS MIS18A MIS18BP1 MITF MIX23 MKI67 MLEC MLLT11 MMS22L MOB1A MOB3B MOSPD1 MOXD1 MPHOSPH10 MPHOSPH6 MPP1 MREG MRPL1 MRPL11 MRPL13 MRPL18 MRPL20 MRPL3 MRPL30 MRPL32 MRPL37 MRPL42 MRPL44 MRPL47 MRPL50 MRPL51 MRPL9 MRPS22 MRPS35 MSH3 MSH6 MSMO1 MSN MSRB3 MT1X MTA3 MTAP MTERF3 MTHFD1L MTHFD2 MTREX MTUS1 MTUS2 MTX3 MYBL2 MYBPC3 MYC MYCN MYH6 MYH7 MYH7B MYH9 MYL3 MYL4 MYL6 MYL7 MYLK3 MYNN MYO10 MYO1B MYO6 MYOF MYOM1 MYOZ2 MYSM1 N4BP2 NAA15 NAA50 NAALAD2 NAE1 NAF1 NALF1 NAMPT NANOG NARS1 NASP NAT10 NCAPD2 NCAPD3 NCAPG NCAPG2 NCAPH NCKAP1 NCOA5 NDC1 NDC80 NDUFAF4 NDUFAF8 NDUFB4 NEBL NEFM NEK4 NEK7 NELL2 NEMP1 NET1 NETO2 NEXN NFE2L3 NFIA NFIC NFYB NHERF1 NHS NIBAN1 NID2 NIP7 NIPA2 NIPSNAP1 NIPSNAP3A NKX2-5 NLGN1 NLGN4X NLN NLRP2 NMU NOL10 NOL11 NOL7 NOLC1 NOM1 NOP56 NOP58 NOPCHAP1 NPAT NPM1 NPNT NPY1R NQO1 NR2F6 NR4A1 NR4A2 NR6A1 NREP NRP1 NRP2 NSF NSUN2 NSUN7 NUCLEOLIN NUDCD1 NUDT11 NUDT15 NUDT21 NUDT4 NUF2 NUFIP1 NUP107 NUP153 NUP155 NUP160 NUP205 NUP35 NUP50 NUP54 NUP85 NUP88 NUS1 NUSAP1 NUTF2 NXPE3 NXT2 OAT OAZ1 OCLN ODC1 OIP5 OLFM1 OPA1 ORC1 ORC2 ORC5 OSBPL10 OSBPL1A OSBPL8 P4HA1 PA2G4 PABIR2 PABPC1 PABPC4 PAGR1 PAICS PAIP2B PAK1 PAK1IP1 PALB2 PAM PAPOLA PAPSS1 PAPSS2 PARG PARL PARP1 PARP11 PARP14 PAWR PBDC1 PCBP1 PCDH20 PCDH7 PCDHGA12 PCLAF PCNA PCSK9 PDAP1 PDE7A PDGFD PDIA3 PDIA4 PDLIM5 PDPN PDS5A PEAK1 PEG10 PELI2 PFAS PFDN4 PFKP PFN1 PGD PGK1 PGM2 PGM2L1 PGRMC1 PHAX PHB1 PHC1 PHF21B PHF23 PHF5A PHF6 PHF8 PHGDH PHLDB2 PHLPP1 PIEZO2 PIF1 PIK3C3 PIM2 PITPNC1 PJA2 PKDCC PKIA PKIB PKM PKNOX1 PKP2 PLAA PLCB1 PLCB4 PLCH1 PLCXD3 PLEKHA5 PLK1 PLK4 PLOD2 PLXDC2 PLXNA4 PMAIP1 PMM2 PNN PNO1 PNP PNPT1 PNRC1 PODXL POLA1 POLDIP3 POLE2 POLQ POLR1F POLR2F POLR2K POLR3G POLR3K POP7 POPDC1 POU2F1 POU3F1 PPA1 PPARGC1A PPAT PPFIA2 PPIA PPIC PPIG PPM1A PPM1G PPM1H PPP1CC PPP1R12B PPP1R14B PPP1R1A PPP1R3B PPP1R3C PPP2CA PPP2R2B PPP3CA PPP4R3A PPRC1 PPT1 PPWD1 PRAG1 PRDX3 PRDX6 PRIM1 PRIM2 PRKAG2 PRKCI PRKX PRMT1 PRMT3 PRMT5 PROM1 PROSER1 PROX1 PRPF3 PRPF38A PRPF38B PRPF4 PRPS1 PRR11 PRRC2C PRUNE2 PSAT1 PSD3 PSIP1 PSMA2 PSMA3 PSMA4 PSMA5 PSMA7 PSMB2 PSMB3 PSMC2 PSMD1 PSMD11 PSMD14 PSMD6 PSME3 PSME4 PSMG1 PSRC1 PTAR1 PTBP1 PTDSS1 PTGES3 PTMA PTP4A1 PTPN12 PTPN13 PTPRD PTPRF PTPRK PTPRS PTPRZ1 PTRH2 PTTG1 PUM3 PUS1 PUS7 PWP1 PWWP3B PYCR2 QRICH1 QSER1 QTRT2 RAB11A RAB11FIP4 RAB25 RAB3B RAB3GAP2 RAB9A RABEPK RABGGTB RACGAP1 RAD21 RAD51 RAD51AP1 RAD54B RAI14 RALA RAN RANBP1 RAP2B RASA2 RASL11B RASSF5 RBBP8 RBFOX1 RBL1 RBM20 RBM24 RBM3 RBM47 RBM8A RBMS3 RBMX RBPJ RBPMS2 RCAN2 RCC2 RCN1 RCN2 RDH11 REEP1 RESF1 REXO2 RFC3 RFC4 RFC5 RFLNB RFWD3 RHAG RHNO1 RHOA RIDA RIF1 RIMS2 RIN2 RIOK3 RMI1 RMI2 RMND1 RNASEH2A RND3 RNF114 RNF125 RNF138 RNF150 RNF168 RNF220 RNF34 RNF41 RNPC3 RNPS1 ROBO1 ROBO2 RPA3 RPF2 RPL13A RPL22L1 RPL23 RPL24 RPL3 RPL31 RPL35 RPL36AL RPL39L RPL6 RPL7 RPN1 RPP30 RPP40 RPS11 RPS13 RPS15 RPS16 RPS19BP1 RPS23 RPS27A RPS6 RPSA RRAS2 RRM1 RRM2 RRM2B RRP1B RRS1 RSL1D1 RSL24D1 RSPO3 RSU1 RTCB RTKN2 RTL8C RTN3 RTRAF RUNX1T1 RUSC1 RUVBL1 RYR2 S100A10 S100A11 SAAL1 SACK1D SACK1H SACM1L SACS SAE1 SALL2 SALL4 SAP30BP SART3 SAT1 SC5D SCD SCG3 SCGB3A2 SDAD1 SDHAF3 SDHD SEC14L1 SEC23B SEC24B SEC24D SEC61B SEH1L SELENOI SEMA5A SEMA6A SEMA6D SEPHS1 SEPHS2 SERBP1 SERP1 SERPINE2 SERPINI1 SET SF3A1 SF3A3 SF3B3 SF3B4 SFRP2 SFT2D1 SGMS1 SGO2 SGPP2 SH3BGR SH3BGRL3 SHANK2 SHCBP1 SHISA2 SHMT2 SHPRH SHROOM3 SIGMAR1 SINHCAF SIPA1L2 SIX4 SKA2 SKA3 SKIC8 SKIL SKP2 SLC16A1 SLC16A11 SLC16A14 SLC16A9 SLC18B1 SLC20A1 SLC22A17 SLC25A13 SLC25A17 SLC25A24 SLC25A33 SLC25A39 SLC25A41 SLC25A5 SLC2A1 SLC2A12 SLC2A3 SLC33A2 SLC35F2 SLC38A1 SLC38A11 SLC39A10 SLC39A13 SLC3A2 SLC40A1 SLC44A1 SLC4A7 SLC7A1 SLC7A3 SLC7A8 SLC8A1 SLIRP SLIT2 SLIT3 SLTM SMARCA1 SMARCA5 SMC2 SMC4 SMC6 SMIM15 SMIM24 SMO SMPX SMS SMYD1 SNCA SND1 SNN SNRNP40 SNRPA1 SNRPB SNRPB2 SNRPC SNRPD1 SNRPD3 SNRPE SNRPF SNRPG SNTA1 SNX5 SNX7 SOCS1 SOCS3 SOCS7 SORBS2 SORCS1 SORL1 SOX11 SOX13 SOX3 SOX4 SPAG5 SPARC SPART SPATS2L SPC25 SPDL1 SPG21 SPHKAP SPINDOC SPINT2 SPP1 SPRED1 SPRY4 SPTLC1 SPTLC2 SQLE SRI SRM SRP14 SRP9 SRPK1 SRRM1 SRRT SRSF1 SRSF10 SRSF12 SRSF2 SRSF3 SRSF7 SSB SSBP1 SSRP1 STAM STARD4 STARD7 STAU1 STIL STIP1 STK24 STK26 STK38L STMN3 STOX2 STRBP STT3A STXBP3 STYX SUB1 SULF1 SUMO1 SUPT16H SUV39H2 SUZ12 SV2A SVIL SYNCRIP SYNE2 SYNJ2 SYT1 SYT2 SYT6 TAB2 TACC3 TAF1D TANC1 TARS1 TARS2 TBC1D16 TBPL1 TBX5 TCEA1 TCEA3 TCF4 TCF7L1 TCOF1 TCP1 TCP11 TDG TDP1 TEAD2 TENM3 TENT5A TENT5B TERF1 TEX10 TEX101 TEX15 TFAM TFB2M TFDP1 TFRC TGFB2 TGS1 THYN1 TIAM1 TIMCC TIMELESS TIMM17A TIMM23 TIMMDC1 TIPARP TIPIN TJP2 TK1 TKT TKTL1 TLE1 TLE5 TMA16 TMBIM6 TMED2 TMEM126A TMEM131L TMEM132B TMEM138 TMEM14A TMEM150A TMEM150B TMEM165 TMEM178B TMEM68 TMEM70 TMEM97 TMOD1 TMOD3 TMPO TMSB15A TMSB4X TMT1A TMTC3 TMX1 TNFRSF19 TNNC1 TNNI1 TNNT2 TNPO1 TNRC18 TNRC6A TOB1 TOMM22 TOMM5 TOP1 TOP2A TOPORS TP53 TP53RK TPI1 TPM1 TPM3 TPP2 TPRKB TPT1 TPX2 TRA2A TRA2B TRAM1 TRAPPC4 TRDN TRERF1 TRIAP1 TRIM25 TRIM28 TRIM55 TRIM59 TRIM71 TRIP13 TRIR TRMT10C TRMT11 TRMT6 TROAP TRRAP TSC22D1 TSHZ2 TSHZ3 TSLIG3A TSN TSPAN13 TSR1 TTC1 TTC3 TTC31 TTC39C TTC9 TTF2 TTK TTLL12 TTN TUBA1B TUBA1C TUBB TUBB1 TUBB2A TUBB2B TUBB3 TUBG1 TXLNG TXN TXNDC17 TXNRD1 TYW3 U2AF2 U2SURP UAP1 UBA2 UBAC1 UBE2C UBE2G1 UBE2I UBE2K UBE2L3 UBE2N UBFD1 UBN2 UBR4 UBR5 UCHL1 UCHL3 UCK2 UCP2 UFM1 UGDH UGP2 UGT8 UHRF1 UHRF2 UMPS UNC119B UNC13A UNC45B UNG UQCRFS1 UQCRH URB2 URI1 USO1 USP1 USP10 USP11 USP18 USP39 USP44 USP45 USP49 USP7 USP9X UST UTP18 UTP20 UTP25 UTP3 UTP4 VASH2 VASP VAT1L VCAM1 VCAN VEGFA VIM VKORC1 VKORC1L1 VMA21 VOPP1 VPS26C VPS72 VRK1 VRTN VSIG10 VSNL1 VTA1 WAC WAPL WARS1 WBP11 WDFY1 WDHD1 WDR1 WDR11 WDR12 WDR36 WDR43 WDR45B WDR5 WDR75 WDR89 WNK3 WNT5A WRN WWC2 XBP1 XIRP1 XPC XPO1 XPO4 XPO6 XPO7 XPOT XRCC5 XRCC6 XRN2 YARS1 YBX1 YBX3 YES1 YME1L1 YTHDF1 YTHDF2 YWHAB YWHAE YWHAH YWHAQ YY1 ZBED4 ZBTB20 ZBTB21 ZBTB38 ZC3H15 ZC3H18 ZC3H4 ZC3HAV1 ZCCHC14 ZCCHC17 ZCCHC24 ZCCHC3 ZCCHC8 ZDHHC6 ZDHHC9 ZFP36 ZFP36L1 ZFP42 ZFPM2 ZGRF1 ZIC2 ZIC3 ZIC5 ZMPSTE24 ZMYM1 ZMYM3 ZNF100 ZNF107 ZNF195 ZNF207 ZNF273 ZNF281 ZNF367 ZNF398 ZNF423 ZNF43 ZNF436 ZNF480 ZNF525 ZNF609 ZNF704 ZNF706 ZNF738 ZNF83 ZNF883 ZNF90 ZNF92 ZPR1 ZSCAN10 ZWILCH ZWINT
